Paper: PMC5243934
Gene lists read by software from the paper's tables and supplementary files (Rummagene). Names were converted to human gene symbols, whatever the organism studied; row order is not kept.

Column: v1.xml-Table_3-Unnamed_0
Genes (6): C4A C5 C3 C7 C6 C9
